Paper: PMC9467882
Gene lists read by software from the paper's tables and supplementary files (Rummagene). Names were converted to human gene symbols, whatever the organism studied; row order is not kept.

Column: main.nxml--Gene
Caption: Twelve of these proteins had DMA-containing peptides that were more abundant in HTM+ cells (**Table 1**)  Proteins containing DMA that are differentially expressed in HTM+ versus MTM cellsPSPC1EIF4HFUBP1SYNCRIPSERBP1PABPN1PROSER2FUBP3ATXN2C11orf68FAM120AKHSRP
Genes (12): ATXN2 C11orf68 EIF4H FAM120A FUBP1 FUBP3 KHSRP PABPN1 PROSER2 PSPC1 SERBP1 SYNCRIP

Column: mmc1.xlsx-Dimethyl_KR_Sites-Gene_names
Caption: Supplemental figure
Genes (69): ADAP1 ARHGAP9 ASPDH ASXL3 ATXN2 B3GALT4 C11orf68 C6orf141 CAPRIN1 CCT7 CEP350 CHTOP CTIF DCTN1 DHX9 EIF4G3 EIF4H EWSR1 FAM120A FUBP1 FUBP3 FXR2 G3BP1 GIGYF2 GTF2E1 GUCY2F HNRNPA0 HNRNPA1 HNRNPA3 HNRNPD HNRNPH1 HNRNPH3 HNRNPUL2 KHSRP KIAA1210 LARP4B LSM4 MIA3 MPLKIP NTN4 NUMA1 PABPC1 PABPN1 PAIP1 POLR3D PROSER2 PRPF6 PRRC2C PSPC1 RPS10 RPUSD4 SERBP1 SF3B2 SHC4 SIPA1L3 SMG6 SNRPB SNRPD3 SNRPN SNX17 SRF SUPT5H SYNCRIP TRIP6 TRUB2 TUBGCP3 WDR13 ZBTB4 ZNF326
